Source: Rummagene, which extracts columns of genes from supplementary tables. Genes are given as human symbols even where the study used another organism, and not in the table's order.

Genes (50): ARFGEF1 ARHGAP21 ARL6IP6 ATOSB ATPAF1 BAK1 CEP350 CHD1 CHFR CPSF2 DCBLD1 DNAJA2 EPC2 FBXO28 HMGA1 HNRNPUL1 INTU IPPK KPNA6 LARP1 LARP4B LNX2 LSM12 MKNK2 MLEC MTPN NUP50 OSBPL11 OTUD4 PCNX1 PTEN RANBP9 RB1 REEP4 SAR1B SBNO1 SIRAL2 SLC25A16 SNN SRP19 STK11 TMEM184B TMEM68 TXNDC15 UBN2 ULK1 WIPF2 YWHAE ZBTB18 ZCCHC2
Column: FSB2-35-e21924.nxml-TABLE_1-Gene

Genes (35): ANKS1A ANTXR2 ARL2BP ARL6IP6 ATG12 BAK1 BMP1 CCDC61 CDK18 COQ3 DNAJA2 EPC2 FKBP9 GLMP GTF3C5 GUK1 KPNA6 LARP4B LPAR6 LSM12 LY6E MCAT MTPN OARD1 OTUD4 SAR1B SBNO1 SRP19 SRP9 SSR1 SSR2 SSU72 SVBP TXNL1 YWHAE
Column: FSB2-35-e21924-s003.pdf-0-Unnamed_0

Genes (32): ATOSB ATPAF1 BIVM CENPF CHFR CP DCTN5 ERICH1 FBXO28 IFNGR2 ITGA6 ITPRID2 ITSN2 LIN7C LRRC51 MIIP MLEC NDN NME3 NME4 PCNX1 PIGM PIGS PMPCA REEP4 SAMTOR SLC30A7 SNN SRL TMEM184B VMAC WIPF2
Column: FSB2-35-e21924-s003.pdf-1-CHR17_95255725-95272425_R

Genes (23): ATP5PD BDNF CD55 CFAP20 CLEC11A DBNDD2 EIF3M FGFBP3 FOXD2 IGFBP3 ISL1 MFAP5 NUP50 PCDHB15 PDSS2 PPIC RNMT SAA2 SF3B2 SMIM3 TREM2 WDR1 WHAMM
Column: FSB2-35-e21924-s003.pdf-2-TMEM245

Genes (28): ACSM4 ARHGAP21 BCS1L CCDC163 CEP350 CHD1 CSF2RA ECT2 GPC1 GRAMD1C INPP5E IPPK JAM3 LARP1 NGRN NPAS3 OSTN OTOF PTCH2 PTEN RAB30 RB1 SHOC2 SNF8 STXBP2 THYN1 TNFAIP6 UBE3B
Column: FSB2-35-e21924-s003.pdf-3-GASK1B

Genes (30): ADGRG6 ARFGEF1 CDC5L CIPC CMPK1 CNOT6L CPSF2 CTSK EFR3B FLRT2 IGFALS ISLR LRRC47 LRWD1 NPAT PCMTD2 PDCD2L PI15 RRP1 SEC24B SIRAL2 SLC16A11 SLC36A1 THSD1 TSPAN11 TXNDC15 UBR7 ULK1 VEGFB ZMAT1
Column: FSB2-35-e21924-s003.pdf-4-IGSF10

Genes (33): APOBEC1 ARMCX2 CAB39L CHST1 CYFIP1 DCBLD1 DELE1 DNHD1 EMB GOLM2 GPS2 GTPBP3 HMGA1 HMGCS2 INTU MAF MKNK2 NOL4L NUDT9 OPA1 OSBPL11 PIKFYVE PRR14 RNF214 SIN3A THNSL2 TIMP2 TMEM68 TNC TSLIG3C WNT7B ZCCHC14 ZCCHC2
Column: FSB2-35-e21924-s003.pdf-5-DCTN3

Genes (30): ABCD4 ACTR3B CCDC117 CNPY2 COMMD10 COMP CRTAP CTIF ECM1 EIF3G FBLN5 GPATCH8 HNRNPUL1 LRRC4C NATD1 NINJ1 OSBPL5 RANBP9 RUNX1 S1PR1 SCGB1C1 SERPINF1 SLC25A16 SLC2A10 SLC35A1 TBC1D15 VCAM1 XRCC5 ZBTB18 ZC3H7A
Column: FSB2-35-e21924-s003.pdf-6-ENHO

Genes (31): ADAMTS1 BCAT1 CAPRIN1 DPYSL2 HERC2 IMP3 IQSEC1 KIF23 LBP LXN MMD NEURL2 PHGR1 PKIA PLPP1 PPFIA1 RNF166 S100B SEC24C SENP1 SF3B1 SGCB SLC12A5 STK10 TLL1 TMEM41A TMEM64 TSLP UBE2O WDR89 YY1
Column: FSB2-35-e21924-s003.pdf-7-BM937688

Genes (30): ADCY7 CAAP1 CASP4 DSEL ELOVL6 ENPP3 ENTPD2 EREG GPX8 HSPA12B HSPA9 ITGA10 ITIH4 LNX2 LPCAT2 NDUFS7 NFIC PHEX POMK PPM1D PPP1R3F PWWP3B RNF121 SDC3 STK11 SYNJ1 TMEM132A TMEM98 TRAM1L1 UBN2
Column: FSB2-35-e21924-s003.pdf-8-FBXL3

Paper: PMC12316084
